Source: Rummagene, which extracts columns of genes from supplementary tables. Genes are given as human symbols even where the study used another organism, and not in the table's order.

Genes (9): CAP1, CLIC1, DPYSL3, SORCS1, WDR1, C4A, NEU1, TUBB3, SHISA7
Column: v319.xml-Table_2-Gene_Name

Paper: PMC10922145
